Source: Rummagene, which extracts columns of genes from supplementary tables. Genes are given as human symbols even where the study used another organism, and not in the table's order.

Genes (6): C4A, C5, C2, C6, C3, C7
Column: ol4c00647_si_001.pdf-113-O1; ol4c00647_si_001.pdf-113-C7

Genes (8): C7, C9, NUCLEOLIN, C3, C5, C4A, TBL1XR1, C6
Column: ol4c00647_si_001.pdf-113-C8

Genes (10): C9, BBS9, C7, NUCLEOLIN, SUPT20H, C5, TBL1XR1, C4A, C12orf57, C6
Column: ol4c00647_si_001.pdf-113-C9

Genes (10): C2, TBL1XR1, C9, NUCLEOLIN, C6, C12orf57, C4A, PLAC8, BBS9, C7
Column: ol4c00647_si_001.pdf-113-C14

Genes (11): C5, SUPT20H, C9, C4A, C7, C12orf57, BBS9, C2, C3, C6, PLAC8
Column: ol4c00647_si_001.pdf-116-Atom

Genes (8): C9, C5, C7, C2, BBS9, C12orf57, C3, C6
Column: ol4c00647_si_001.pdf-117-Unnamed_1

Genes (9): SUPT20H, C5, PLAC8, C4A, BBS9, C12orf57, C7, C9, C2
Column: ol4c00647_si_001.pdf-118-C2

Genes (13): C7, C6, TBL1XR1, BBS9, NUCLEOLIN, C3, C2, SUPT20H, POLR3H, C12orf57, PLAC8, C5, C9
Column: ol4c00647_si_001.pdf-120-Atom

Genes (7): C2, BBS9, C3, C6, C5, NUCLEOLIN, C12orf57
Column: ol4c00647_si_001.pdf-122-C2_1

Genes (7): SUPT20H, C9, C4A, BBS9, POLR3H, C6, C7
Column: ol4c00647_si_001.pdf-122-C3

Genes (11): NUCLEOLIN, C12orf57, PLAC8, BBS9, POLR3G, C2, SUPT20H, C3, C4A, C6, C7
Column: ol4c00647_si_001.pdf-123-Atom_3

Genes (11): NUCLEOLIN, C6, SUPT20H, C7, C9, C4A, C5, C3, C12orf57, POLR3H, BBS9
Column: ol4c00647_si_001.pdf-123-Atom_4

Genes (11): C5, C6, C2, C7, C12orf57, PLAC8, NUCLEOLIN, SUPT20H, C9, C4A, C3
Column: ol4c00647_si_001.pdf-124-A_1

Genes (10): C2, PLAC8, C5, C9, C6, C4A, C3, C7, POLR3H, SUPT20H
Column: ol4c00647_si_001.pdf-124-C_1

Genes (8): C6, C2, POLR3H, C5, C4A, NUCLEOLIN, C12orf57, C7
Column: ol4c00647_si_001.pdf-130-C20

Genes (7): C7, C6, BBS9, C9, C3, C5, C4A
Column: ol4c00647_si_001.pdf-130-C19

Genes (8): C9, BBS9, C3, C4A, C12orf57, C6, C7, POLR3H
Column: ol4c00647_si_001.pdf-130-C18

Genes (8): PLAC8, BBS9, C4A, C5, NUCLEOLIN, C9, SUPT20H, TBL1XR1
Column: ol4c00647_si_001.pdf-131-C

Genes (7): PLAC8, C9, SUPT20H, C6, TBL1XR1, BBS9, POLR3G
Column: ol4c00647_si_001.pdf-131-A_1

Genes (9): BBS9, C3, C7, TBL1XR1, SUPT20H, POLR3H, C5, C4A, PLAC8
Column: ol4c00647_si_001.pdf-131-C_1

Genes (6): CKLF, C2, BBS9, C5, C7, C3
Column: ol4c00647_si_001.pdf-132-C18

Genes (5): C9, C7, C5, BBS9, C4A
Column: ol4c00647_si_001.pdf-132-C3

Paper: PMC11059095
